Paper: PMC12104133
Source: Rummagene, which extracts columns of genes from supplementary tables. Genes are given as human symbols even where the study used another organism, and not in the table's order.

Column: 12672_2025_Article_2641.nxml-Table_1-m6A_effector
Genes (12): WTAP, IGF2BP1, YTHDF2, YTHDC1, METTL14, FTO, ZC3H13, ALKBH5, IGF2BP2, METTL3, YTHDF1, HNRNPC
